Paper: PMC6893551
Source: Rummagene, which extracts columns of genes from supplementary tables. Genes are given as human symbols even where the study used another organism, and not in the table's order.

Column: nutrients-11-02751.nxml--Unnamed_1
Caption: **Table 9**  GWAs results for the Gene–sex interactions between the top-ranked SNPs and sex in determining plasma leptin concentrations (ln) in the whole populationGeneSLIT3intergenicLINC01048LOC105370084ABCA9DAB1BUB1B-PAK6INPP4A__ADAMTS17
Genes (6): SLC32A1, FTO, CCNL1, LEP, COBLL1, GCKR

Column: nutrients-11-02751.nxml--Adjusted_for_Sex_and_Age_Model_2
Genes (12): SAMD5, TP63, MARCHF2, CHN2, UBASH3B, PITPNC1, MTHFS, SMYD3, GPR15, CNTNAP2, CPNE4, SNTB1

Column: nutrients-11-02751.nxml--Unnamed_8
Genes (6): ABCA9, SLIT3, BUB1B-PAK6, ADAMTS17, INPP4A, DAB1
